Paper: PMC3623819
Source: Rummagene, which extracts columns of genes from supplementary tables. Genes are given as human symbols even where the study used another organism, and not in the table's order.

Column: pone.0060549.s012.xlsx-comparisons-Unnamed_1; pone.0060549.s012.xlsx-KDM3A-Unnamed_2; pone.0060549.s012.xlsx-KDM3A_pept413-Unnamed_3
Caption: Protein interaction candidates of KDM3 subfamily members as identified using quantitative AP-MS. (XLSX)  Click here for additional data file
Genes (12): DNAJA1, HSP90AA1, TSNAX, HSP90AB1, TRAP1, DNAJA2, SUGT1, BAG2, KDM3A, RPS2, RPS4X, HSPA8

Column: pone.0060549.s012.xlsx-comparisons-Unnamed_4; pone.0060549.s012.xlsx-KDM3B-Unnamed_2; pone.0060549.s012.xlsx-kdm3B_pept_321-Unnamed_3; pone.0060549.s012.xlsx-kdm3B_pept_413-Unnamed_3
Caption: Protein interaction candidates of KDM3 subfamily members as identified using quantitative AP-MS. (XLSX)  Click here for additional data file
Genes (14): HSPA8, SCAI, PLOD2, HSPA9, PLOD3, KDM3B, YWHAB, RNF41, SORT1, VCP, PLOD1, MFN2, TRAP1, ACAD11

Column: pone.0060549.s012.xlsx-comparisons-Unnamed_8; pone.0060549.s012.xlsx-JMJD1C-Unnamed_2; pone.0060549.s012.xlsx-JMJD1C_pept_454-Unnamed_3
Caption: Protein interaction candidates of KDM3 subfamily members as identified using quantitative AP-MS. (XLSX)  Click here for additional data file
Genes (44): CRMP1, DDX50, HSPA9, JMJD1C, HSPA4L, TRMT1L, FIP1L1, TMEM33, HSPA4, GTF3C3, MUC16, SHTN1, CRK, ARHGAP10, WASF1, ARID3A, TANGO6, MTA1, EIF4G1, AHSA1, DHRS7B, OXA1L, ABI1, SUGP1, HSPA8, SPTBN1, SLC25A6, SLC25A4, CDC5L, WWOX, HACD3, LONP1, HSP90AA1, DDX20, ATR, MCM6, MTHFD2, PRPF3, HSP90AB1, MIOS, LYPLA2, HSPA5, TBC1D8, DYNC1LI1

Column: pone.0060549.s012.xlsx-comparisons-Unnamed_11; pone.0060549.s012.xlsx-JMJD1C-C-Cterm-Unnamed_2
Caption: Protein interaction candidates of KDM3 subfamily members as identified using quantitative AP-MS. (XLSX)  Click here for additional data file
Genes (112): RPL28, RPL19, PRPF3, NOP2, PSMD13, MRPS34, NUP50, JMJD1C, RPS13, HSPA8, CRK, RBMX, SLC25A6, RPS16, PES1, RPS11, RPS15, RSL1D1, RPL32, HSPA4L, RPS9, RPL27, SNRPD1, SLC25A4, RPL23, RPS14, KPNA1, RPL24, SSR4, RPL14, RPLP0, KPNA6, CTPS1, RPL26, FANCD2, MCM6, CHLSN, RPL12, H2BC21, TAGLN2, CHD4, HSPA5, RPS4X, DDX27, SUGP1, RPS7, COL25A1, ILF2, TCERG1, RPL9, SLC25A11, RPS10, YKT6, DHRS7B, RPL27A, BRIX1, MYL12B, WWOX, SKP1, RPS23, RPS2, RPS24, RPS25, GTPBP4, TMEM33, RPL6, NICN1, CHMP2B, RPS6, HSPA4, RPL18, SMARCB1, RPL18A, SRP14, RPL35, MBIP, RPL17, DDX50, MED23, NPM1, STMN1, MRPS7, DOCK1, KPNA3, RPL10A, C1QBP, EEF2, DHX9, LYPLA2, EIF6, KPNA2, EBNA1BP2, DDX21, RPS3, H1-2, CSNK2B, KPNA4, MYBBP1A, RPL8, CSNK2A1, SMARCC1, RPL15, JRK, PDCD11, COPS3, BAG2, NMNAT1, RPL13, STAB1, EXOSC9, RPS19, CCDC124

Column: pone.0060549.s012.xlsx-KDM3A_pept_321-Unnamed_3
Caption: Protein interaction candidates of KDM3 subfamily members as identified using quantitative AP-MS. (XLSX)  Click here for additional data file
Genes (13): BAG2, DNAJA1, RPS4X, SUGP1, RPS2, HSPA8, HSP90AA1, HSP90AB1, TSNAX, TRAP1, KDM3A, DNAJA2, SUGT1

Column: pone.0060549.s012.xlsx-JMJD1C_cterm_pept_454-Unnamed_3
Caption: Protein interaction candidates of KDM3 subfamily members as identified using quantitative AP-MS. (XLSX)  Click here for additional data file
Genes (111): TAGLN2, SSR4, COPS3, RPS7, GTPBP4, NICN1, KPNA4, MBIP, PSMD13, RPL27, RPL8, RPL13, CHD4, EXOSC9, RPL19, CSNK2B, RPS3, JMJD1C, C1QBP, EIF6, RPL10A, CTPS1, RPS23, MYBBP1A, SMARCC1, H2BC21, RPL17, RPS10, RPL32, SRP14, RPL24, RPS2, RPL14, RPL12, DHX9, SLC25A4, NMNAT1, RPS14, MED23, SMARCB1, RPL18A, HSPA4, DDX27, NPM1, EBNA1BP2, LYPLAL1, CCDC124, YKT6, RPL26, SLC25A11, RPL23, SKP1, KPNA6, RPL9, MCM6, CSNK2A1, RPS15, NOP2, RPS16, CHMP2B, RPS9, RPL35, DDX21, HSPA4L, RPL27A, DHRS7B, TCERG1, RPS4X, EEF2, KPNA2, NUP50, RPS11, RPS25, BAG2, HSPA8, RPL18, RPS19, MRPS34, PES1, CRK, MRPS7, SLC25A6, CHLSN, STMN1, RPL15, SUGP1, RBMX, ILF2, FANCD2, RPS6, DOCK1, H1-2, BRIX1, PRPF3, STAB1, RSL1D1, RPL6, COL25A1, JRK, PDCD11, WWOX, KPNA1, RPS13, RPS24, DDX50, KPNA3, RPLP0, TMEM33, SNRPD1, RPL28, HSPA5
